Paper: PMC13801949
Gene lists read by software from the paper's tables and supplementary files (Rummagene). Names were converted to human gene symbols, whatever the organism studied; row order is not kept.

Column: v1.xml-Table_4-Unnamed_0
Genes (11): IL10, IL17A, SPP1, IL4, MMP13, TNFRSF11B, MMP9, IL2, CRP, TNFRSF11A, IL6
